Paper: PMC9983639
Source: Rummagene, which extracts columns of genes from supplementary tables. Genes are given as human symbols even where the study used another organism, and not in the table's order.

Column: Table_1.XLSX-Table_S1-Gene_symbol
Caption: We identified 32 unique pathogenicity genes and employed the gene symbols reported in OMIM (**Supplementary Table 1**)  Click here for additional data file
Genes (32): ALS2, ANG, ANXA11, ATXN2, C9orf72, CCNF, CHCHD10, CHMP2B, CYLD, DCTN1, ERBB4, FIG4, FUS, HNRNPA1, KIF5A, MATR3, NEFH, NEK1, OPTN, PFN1, PRPH, SETX, SIGMAR1, SOD1, SPG11, SQSTM1, TARDBP, TBK1, TUBA4A, UBQLN2, VAPB, VCP

Column: Table_1.XLSX-Table_S2-Gene_symbol
Caption: We identified 32 unique pathogenicity genes and employed the gene symbols reported in OMIM (**Supplementary Table 1**)  Click here for additional data file
Genes (115): AFG3L2, ALDH18A1, AMPD2, AP4B1, AP4E1, AP4M1, AP4S1, AP5Z1, AR, ARL6IP1, ASAH1, ASCC1, ATL1, ATP13A2, ATP7A, ATXN1, ATXN10, ATXN2, ATXN3, ATXN7, ATXN8, B4GALNT1, BEAN1, BICD2, BSCL2, C19orf12, CACNA1A, CACNA1G, CAPN1, CCDC88C, CHCHD10, CPT1C, CYP2U1, CYP7B1, DAB1, DCTN1, DDHD1, DDHD2, DNAJB2, DSTYK, DYNC1H1, EEF2, ELOVL4, ELOVL5, ENTPD1, ERLIN1, ERLIN2, FA2H, FARS2, FAT2, FBXO38, FGF14, GARS1, GBA2, GJC2, GRM1, HPDL, HSPB1, HSPB3, HSPB8, HSPD1, IBA57, IGHMBP2, ITPR1, KCNC3, KCND3, KIF1A, KIF5A, L1CAM, MAG, MME, MTRFR, NIPA1, NOP56, NT5C2, PCYT2, PDYN, PLD3, PLEKHG5, PLP1, PNPLA6, PPP2R2B, PRKCG, PUM1, REEP1, RTN2, SELENOI, SIGMAR1, SLC33A1, SLC5A7, SMN1, SMN2, SPART, SPAST, SPG11, SPG21, SPG7, SPTBN2, STUB1, TBP, TECPR2, TFG, TGM6, TMEM240, TRIP4, TRPC3, TRPV4, TTBK2, UBA1, UBAP1, UCHL1, VPS37A, WASHC5, ZFYVE26, ZFYVE27

Column: Table_1.XLSX-Table_S3-Gene_symbol
Caption: We identified 32 unique pathogenicity genes and employed the gene symbols reported in OMIM (**Supplementary Table 1**)  Click here for additional data file
Genes (44): ACSL5, ADGRD1, ALCAM, ATXN1, ATXN3, B4GALNT1, C9orf72, CABIN1, CAMK1G, CFAP410, CNTN4, COG3, CRYZ, DPP6, ERGIC1, FGD4, FGGY, FNBP1, G2E3, GGNBP2, GPX3, IFNK, INPP5B, ITGA9, ITPR2, KIF5A, MOB3B, MOBP, MYO18B, NEK1, OPCML, PFKP, PTPRN2, RAPGEF5, SARM1, SCFD1, SOD1, SPATA2, SUSD2, TBK1, TNIP1, TYW3, UNC13A, ZDHHC6

Column: Table_1.XLSX-Table_S6-Gene_symbol
Caption: We identified 32 unique pathogenicity genes and employed the gene symbols reported in OMIM (**Supplementary Table 1**)  Click here for additional data file
Genes (1458): A2M, AAAS, AASS, ABCA10, ABCA4, ABCA8, ABCB4, ABCB7, ABCC11, ABCC12, ABCC2, ABCC6, ABCC8, ABCC9, ABCD1, ABHD12B, ABHD14B, ABHD5, ACAN, ACAT1, ACSBG2, ACSM2A, ACSM2B, ACSM3, ACTA2, ACTC1, ACTG1, ACTN2, ACTN4, ACVR1, ACVR2B, ACVRL1, ADAM2, ADAM9, ADAMTS10, ADAMTS17, ADD1, ADGRV1, ADH1C, ADPRHL1, ADRB3, ADSS1, AFG3L2, AGA, AGL, AGPAT2, AGPS, AGT, AGTR1, AGXT, AHCY, AHNAK2, AIP, AIPL1, AK1, AK2, AKAP3, AKR1D1, AKT2, ALAS2, ALDH1B1, ALDH3A2, ALG1, ALG10, ALG11, ALG12, ALG3, ALG6, ALG8, ALG9, ALMS1, ALOX12B, ALOX5AP, ALOXE3, ALPL, ALS2, AMACR, AMELX, ANG, ANK2, ANKRD30A, ANKRD35, ANO5, AP1G2, AP3B1, AP5Z1, APC, APIP, APOA1, APOA5, APOBEC3A, APOBEC3B, APOL1, ARFGEF2, ARG1, ARHGAP26, ARHGEF12, ARHGEF9, ARL6, ARSA, ARSB, ASAH1, ASB15, ASL, ASPA, ASPM, ASPSCR1, ASS1, ATG16L1, ATL1, ATM, ATN1, ATP10B, ATP11A, ATP12A, ATP1A2, ATP2A1, ATP2C1, ATP2C2, ATP7A, ATP7B, ATR, ATRX, ATXN10, AURKA, AVP, AVPR2, AXIN1, AXIN2, B4GALT1, B4GALT7, BARD1, BBS1, BBS10, BBS12, BBS2, BBS4, BBS5, BBS7, BBS9, BCKDHA, BCKDHB, BCL10, BCL11B, BCOR, BCR, BCS1L, BEAN1, BEST1, BLK, BLM, BLNK, BMP15, BMP2, BMP4, BMPR2, BPHL, BPIFA3, BRAF, BRCA1, BRCA2, BSCL2, BSND, BTD, BTK, BTN3A3, BTNL2, BTNL8, BTNL9, BUB1B, C10orf53, C3, C4orf46, C4orf50, C5, C6, CA2, CA4, CABP4, CABYR, CACNA1S, CAPN3, CAPN9, CARD6, CARD9, CASP10, CASP8, CAV1, CAV3, CAVIN1, CBX2, CCDC121, CCDC13, CCDC28B, CCDC50, CCDC60, CCDC66, CCND1, CD180, CD19, CD24, CD244, CD2AP, CD36, CD79A, CD79B, CD81, CD96, CDAN1, CDC73, CDH1, CDH19, CDH23, CDHR1, CDK11A, CDK5RAP2, CDKL2, CDKN1C, CDKN2A, CEBPA, CELA1, CEP15, CEP152, CEP290, CEP72, CERKL, CES1, CES5A, CFAP92, CFC1, CFH, CFHR1, CFHR2, CFHR3, CFI, CFTR, CHD1L, CHD7, CHEK2, CHIC2, CHIT1, CHM, CHMP4B, CHN1, CHPF2, CIITA, CIROZ, CISD2, CLCN1, CLCN5, CLCN7, CLCNKA, CLCNKB, CLEC7A, CLN3, CLN5, CLN6, CLN8, CLRN1, CLYBL, CNBP, CNGA1, CNGA3, CNGB1, CNGB3, CNKSR1, COA5, COCH, COG1, COG4, COG5, COG7, COG8, COL10A1, COL11A2, COL16A1, COL1A1, COL1A2, COL2A1, COL3A1, COL4A3, COL4A4, COL4A5, COL5A1, COL5A2, COL6A1, COL6A2, COL6A3, COL6A5, COL8A2, COMP, COMT, COQ8A, COX14, COX15, COX6B1, CP, CPAP, CPOX, CPS1, CPXM2, CRB1, CREBBP, CROT, CRTAP, CRX, CRYAB, CRYGN, CRYZ, CSF2RA, CSH1, CSRP3, CST3, CSTB, CTNS, CTSC, CTSE, CYBA, CYBB, CYLD, CYP27A1, CYP2A6, CYP2C8, CYP2D6, CYP2F1, CYP3A5, CYP4B1, CYP4V2, CYP7B1, D2HGDH, DBT, DCDC2B, DCHS2, DCTN1, DDB2, DDX60, DEFB126, DENND10, DES, DHDH, DHH, DIAPH1, DIAPH2, DICER1, DKC1, DLD, DLL3, DLX3, DMBT1, DMD, DMP1, DMPK, DNAAF1, DNAAF2, DNAH11, DNAH7, DNAI1, DNAI2, DNASE1, DNM2, DOLK, DPAGT1, DPM1, DPM3, DQX1, DSC2, DSG2, DSP, DSPP, DUOX2, DUOXA2, DYRK1A, DYSF, ECE1, ECRG4, ECT2L, EDA, EDAR, EDARADD, EDN3, EDNRA, EDNRB, EFCAB13, EFCAB3, EFCAB5, EFCAB6, EFHC1, EFNB1, EGFR, EGR1, EHMT1, ELANE, ELN, ELP1, EMD, EMG1, ENAM, ENG, ENOSF1, ENPEP, ENPP1, EPB41, EPCAM, EPHA2, EPHX1, EPM2A, EPPK1, EPX, ERAP1, ERBB2, ERCC2, ERCC3, ERCC5, ERCC6, ERV3-1, ESCO2, ESPN, ETV6, EVC, EVC2, EWSR1, EXO5, EXT2, EYA1, EYA4, F11, F12, F13A1, F13B, F2, F5, F9, FAH, FAM151A, FAM161A, FAM187B, FAM81B, FANCA, FANCC, FAS, FASLG, FASTKD2, FBLN5, FBN1, FBP1, FBXO7, FCGBP, FCGR2A, FCGR2B, FCN3, FECH, FERMT3, FGA, FGB, FGD1, FGF10, FGF14, FGF23, FGF8, FGFR2, FGFR3, FHL1, FIG4, FIGLA, FKBP10, FKRP, FKTN, FLCN, FLG, FLG2, FLNA, FLNB, FLT3, FLT4, FMO2, FOXC1, FOXE3, FOXF1, FOXI1, FOXL2, FOXP1, FOXP2, FOXP3, FOXRED1, FRG2B, FSCN2, FSHR, FUCA1, FUS, FUT2, FUT6, FXN, FZD4, G6PC1, G6PC3, GAA, GABRG2, GADL1, GALE, GALK1, GALNS, GALT, GATA1, GATA2, GATA4, GATA6, GATM, GBE1, GBGT1, GBP3, GBP4, GCFC2, GCGR, GCH1, GCK, GCSH, GDAP1, GDF1, GDF3, GDF5, GDF6, GDNF, GFAP, GFI1, GH2, GHR, GHRL, GJB1, GJB2, GJB3, GJB4, GJB6, GJC2, GLA, GLB1, GLB1L2, GLDC, GLI2, GLI3, GLIS2, GLRX5, GLUD1, GM2A, GMPR, GMPS, GNAS, GNAT1, GNB3, GNE, GNPAT, GNS, GOLGA5, GOLGA8S, GP1BA, GP1BB, GP6, GP9, GPATCH2L, GPC3, GPD2, GPI, GPR143, GRHL2, GRHPR, GRIN3B, GRK1, GRK7, GRM6, GRXCR1, GSDME, GSN, GTF2H5, GTF2I, GUCA1A, GUCY2D, GUSB, GYG1, GYPB, HABP2, HADH, HAMP, HAX1, HBA1, HBA2, HBB, HCCS, HCN4, HELB, HES7, HEXA, HEXB, HGD, HGSNAT, HJV, HK3, HLA-B, HLA-DPA1, HLCS, HMBS, HMCN1, HMGA1, HMMR, HNF1A, HNF1B, HNF4A, HOGA1, HOXD13, HPD, HPGD, HPRT1, HPS1, HPSE, HR, HRG, HRNR, HSPB1, HSPB3, HSPB8, HSPD1, HTRA1, HTRA2, ICOS, IDH2, IDH3B, IDI2, IDS, IDUA, IFIH1, IFNG, IFNK, IFT122, IFT80, IGF1, IGF2BP2, IGLL1, IHH, IKBKG, IL10, IL10RA, IL10RB, IL17RC, IL1B, IL23R, IL2RG, IL3RA, IL6, IMPDH1, IMPG2, INF2, INS, INSL3, INSR, INVS, IQCB1, IQCH, IRF1, IRF4, IRF5, IRF6, IRS1, IRS2, ITGA7, ITGB2, ITIH1, ITPKC, ITPR1, IVD, JAG1, JAK2, JUP, KCNA1, KCNA5, KCNC3, KCNE1, KCNE2, KCNE3, KCNH2, KCNJ1, KCNJ10, KCNJ11, KCNJ2, KCNJ5, KCNQ1, KCNQ2, KCNQ4, KCTD7, KIAA0753, KIAA1586, KIF1B, KIF5A, KIF7, KIR3DL1, KIT, KLF1, KLF11, KLF6, KLHDC8B, KLK14, KLK3, KLK4, KRAS, KRT1, KRT10, KRT13, KRT16, KRT17, KRT4, KRT6A, KRT6B, KRT77, KRT81, KRT83, KRT86, L2HGDH, LAMA2, LAMP2, LARGE1, LBR, LCA5, LCAT, LDB3, LEMD3, LFNG, LHFPL5, LIG4, LIPI, LITAF, LMBR1, LMBRD1, LMF2, LMO7, LMX1B, LOXHD1, LOXL1, LPA, LPL, LPP, LRAT, LRP5, LRRC39, LRRC8A, LRTM1, LRTOMT, LTBP2, LTBP3, LYST, LYZ, LZTS1, MAMLD1, MAN2B1, MANBA, MANEA, MAP3K1, MAP3K4, MAP3K8, MAPK10, MAPK8IP1, MAPT, MARVELD2, MAZ, MC1R, MC4R, MCCC2, MCF2L, MCOLN1, MCOLN3, MED25, MEFV, MEN1, MESP2, MFN2, MFSD8, MGAM, MGAT2, MINPP1, MITF, MKKS, MKS1, MLANA, MLH1, MLH3, MLLT10, MMAA, MMAB, MMACHC, MMADHC, MMP10, MMP13, MMP20, MN1, MOGAT1, MOGS, MOK, MOXD1, MPDU1, MPI, MPL, MPLKIP, MPZ, MS4A1, MS4A6A, MSH2, MSH6, MST1, MSX1, MSX2, MTMR2, MTTP, MUC17, MUC5B, MUC6, MUTYH, MVK, MXI1, MYBBP1A, MYBPC3, MYC, MYH1, MYH11, MYH13, MYH14, MYH3, MYH6, MYH7, MYH8, MYH9, MYL2, MYL3, MYLK2, MYO15A, MYO1A, MYO3A, MYO6, MYO7A, MYOC, MYOF, MYOT, NAALAD2, NBN, NBPF14, NBPF15, NCF1, NCF2, NCOA4, NCSTN, NDP, NDRG1, NDUFA10, NDUFA12, NDUFA13, NDUFA2, NDUFA9, NDUFS3, NDUFS4, NDUFS7, NDUFS8, NEFH, NEFL, NEIL1, NEUROD1, NEXN, NF1, NF2, NHLRC1, NIBAN3, NIPA1, NIPBL, NKX2-5, NKX2-6, NLGN4X, NLRP13, NLRP3, NLRP7, NLRP9, NME1, NOBOX, NODAL, NOG, NOP16, NOTCH1, NOTCH2, NPAS3, NPC2, NPHP1, NPHP3, NPHP4, NPM1, NPPA, NPR2, NR0B1, NR0B2, NR2E3, NR4A3, NR5A1, NRL, NSD1, NSD3, NT5C3A, NUDT8, NUP214, NUP62, NYX, OARD1, OAS1, OAT, OBSCN, OCA2, OCEL1, OCLN, OCRL, ODC1, OFD1, OGG1, OPCML, OPN1LW, OPN1MW, OPTN, OR8S1, OSMR, OSTM1, OTC, OTOA, OTOF, OTX2, P3H1, PABPN1, PADI4, PALB2, PANK2, PAPLN, PARK7, PAX3, PAX4, PAX6, PAX7, PAX8, PAX9, PC, PCARE, PCCA, PCCB, PCDH15, PCM1, PDE11A, PDE6B, PDE6C, PDE6G, PDE8B, PDGFRA, PDGFRL, PDHA1, PDIA2, PDX1, PDYN, PDZD7, PEX1, PEX10, PEX13, PEX14, PEX19, PEX2, PEX26, PEX3, PEX5, PFKM, PGPEP1L, PHEX, PHF6, PHGDH, PHKA2, PHKB, PHKG2, PHRF1, PHYH, PIK3R1, PINK1, PITPNM3, PITX2, PJVK, PKD1, PKD1L2, PKD2, PKHD1, PKHD1L1, PLA2G2A, PLA2G2C, PLA2G4D, PLA2G6, PLA2R1, PLAG1, PLCB1, PLEKHG7, PLIN4, PLOD1, PLP1, PMM2, PMP22, PNKP, PNLIPRP3, PNP, PNPLA6, POLG, POLH, POLM, POLR1C, POLR1D, POMT1, POMT2, PORCN, POTEH, POU3F4, POU4F3, PPARG, PPARGC1B, PPEF2, PPIB, PPL, PPOX, PPP1R3A, PPP2R1B, PPT1, PRAMEF2, PRB1, PRB2, PRB4, PRCC, PRCD, PRF1, PRICKLE2, PRKAG2, PRKAR1A, PRKCG, PRKCH, PRKN, PRNP, PRODH, PROK2, PROKR2, PROM1, PRPF3, PRPF31, PRPF8, PRPH, PRPH2, PRPS1, PRX, PSAT1, PSENEN, PSG1, PSG11, PSG4, PSG9, PSPH, PTCH1, PTCH2, PTCHD3, PTEN, PTGDR, PTGIS, PTHLH, PTPN1, PTPN11, PTPN22, PTPRJ, PTPRQ, PXDNL, PYGM, PZP, RAB7A, RAD51, RAD54L, RAI1, RAX, RAX2, RB1, RB1CC1, RBM20, RBM8A, RD3, RDH12, RDH5, RDX, RECQL4, REEP1, RELN, REN, RERGL, RET, RETREG1, RETSAT, RFPL1, RFT1, RFX5, RFXANK, RFXAP, RGPD4, RGR, RGS11, RHAG, RHD, RHO, RLBP1, RNASEH2A, RNASEH2B, RNASEH2C, RNF139, RNF32, RNF6, ROBO2, ROPN1B, ROR2, RP1, RP1L1, RP2, RP9, RPE65, RPGR, RPGRIP1, RPL11, RPL35A, RPL5, RPS10, RPS17, RPS19, RPS24, RPS7, RPTN, RSPH4A, RSPH9, RSPO4, RTKN2, RTP1, RUNX1, RUNX2, RXFP2, RYR1, RYR2, SACK1H, SAG, SAMD11, SAMHD1, SATB2, SBF2, SCN1A, SCN1B, SCN3B, SCN4A, SCN4B, SCN5A, SCN9A, SCNN1B, SCNN1G, SCO2, SDC3, SDHA, SDHB, SDHC, SEC23B, SELENON, SEMA4A, SEMA5A, SEMG2, SERHL2, SERPINA1, SERPINA10, SERPINA9, SERPINB3, SERPINB6, SERPING1, SETX, SFI1, SFTPA1, SFTPA2, SGCA, SGCB, SGCD, SGCG, SGSH, SH2B3, SH3BP2, SH3TC2, SHH, SHMT1, SIGLEC1, SIGLEC5, SIM1, SIX1, SIX5, SLC11A2, SLC12A1, SLC12A3, SLC16A1, SLC16A2, SLC17A5, SLC17A8, SLC17A9, SLC19A3, SLC22A10, SLC22A14, SLC22A25, SLC22A4, SLC22A5, SLC25A15, SLC25A22, SLC25A38, SLC25A4, SLC26A2, SLC26A4, SLC2A10, SLC2A4, SLC33A1, SLC34A1, SLC34A2, SLC35A1, SLC35C1, SLC37A4, SLC39A4, SLC3A1, SLC40A1, SLC45A2, SLC4A11, SLC52A3, SLC5A2, SLC5A4, SLC5A5, SLC67A1, SLC67A2, SLC6A19, SLC7A9, SLCO1B1, SLFN13, SMAD9, SMARCB1, SMN1, SMN2, SMPD1, SNAI2, SNCA, SNCB, SNRNP200, SNTA1, SOD1, SOS1, SOX10, SOX2, SOX9, SPART, SPATA31A6, SPATA4, SPATA7, SPATC1, SPG11, SPG7, SPINK5, SPNS3, SPR, SPTA1, SPTAN1, SPTBN2, SPTLC1, SPTLC2, SQSTM1, SRD5A3, SRY, ST7, STAT3, STIL, STK11, STOX1, STRA6, STRC, STX11, STX16, STXBP2, SUFU, SULT1A2, SULT1C4, SUMF1, SUMO1, SURF1, SYNM, SYTL2, TAF6, TAP1, TAP2, TAPBP, TARDBP, TAT, TBP, TBX1, TBX20, TCAP, TCF3, TCF4, TCHHL1, TCIRG1, TCOF1, TDP1, TECTA, TEKT3, TERT, TF, TFAP2A, TFR2, TGFB1, TGFB3, TGFBR1, TGFBR2, TGIF1, TGM1, TGM4, THBS4, THEM5, THPO, THRB, TIGD6, TLL1, TLR10, TLR2, TLR4, TLR5, TMC1, TMC2, TMC6, TMC8, TMEM43, TMEM67, TMEM82, TMIE, TMPRSS3, TMPRSS6, TMPRSS7, TNFRSF11A, TNFRSF13B, TNFRSF13C, TNFSF11, TNN, TNNC1, TNNI2, TNNI3, TNNT2, TNNT3, TOPORS, TP63, TPM1, TPM2, TPO, TPP1, TPRN, TREX1, TRIM22, TRIM24, TRIM37, TRIM45, TRIM48, TRIM59, TRIOBP, TRIP11, TRMT10B, TRMT2A, TRPC6, TRPM1, TRPS1, TRPV4, TSC1, TSC2, TSG101, TTBK2, TTC38, TTC8, TTN, TTR, TUBA1A, TULP1, TWIST1, TYRP1, UBR1, UCHL1, UCP1, UCP3, UGT1A1, UGT2B10, UGT2B17, UGT2B28, UMOD, UMODL1, UNC13D, UNC93A, UPB1, UPK3A, UPP2, UROD, UROS, USH1C, USH1G, USH2A, USP45, USP6, USP9Y, VAPB, VCL, VHL, VILL, VSX2, VWA3B, VWA7, VWF, WAS, WASHC5, WDPCP, WDR27, WDR35, WDR36, WDR72, WDR90, WHRN, WNK1, WRN, WT1, WWOX, XIRP1, XPA, XPC, XRCC3, XRRA1, XYLT1, XYLT2, ZAN, ZEB1, ZFHX3, ZFYVE27, ZIC2, ZIC3, ZNF223, ZNF229, ZNF257, ZNF30, ZNF343, ZNF396, ZNF417, ZNF469, ZNF486, ZNF513, ZNF528, ZNF544, ZNF587, ZNF592, ZNF599, ZNF611, ZNF790, ZNF83, ZNF831, ZNF844, ZNF846, ZNF860, ZNF878, ZNF92, ZRANB3
